Paper: PMC8070954
Gene lists read by software from the paper's tables and supplementary files (Rummagene). Names were converted to human gene symbols, whatever the organism studied; row order is not kept.

Column: ijms-22-04051.nxml--Gene_Symbol
Caption: the FastStart Universal SYBR Green Master ROX (Roche) and the primer sequences listed in **Table 1**  Primer sequencesTHBDSERPINE1THBS1F3PLATPLAUPLAURMMP14GAPDH
Genes (9): F3 GAPDH MMP14 PLAT PLAU PLAUR SERPINE1 THBD THBS1
